Paper: PMC8200847
Gene lists read by software from the paper's tables and supplementary files (Rummagene). Names were converted to human gene symbols, whatever the organism studied; row order is not kept.

Column: Table_4.xlsx-Sheet1-Unnamed_6
Caption: and 17 circRNAs were upregulated in lung adenocarcinoma tissues ( Figures 1A, B and **Supplementary Table S4**)  Click here for additional data file
Genes (29): GCLC, NID1, EIF3I, UTP4, KLHL20, MDM2, BRWD1, PPA2, PTGES3, AOPEP, FLI1, C2CD2, AFAP1, BBS9, ACACA, TOLLIP, P4HB, FUT8, DOCK1, ABCC4, BRWD3, ZFR, CCDC134, GRAMD1B, RUNX1, ANTXR1, KEAP1, RAN, NDUFB2
